Paper: PMC2829050
Gene lists read by software from the paper's tables and supplementary files (Rummagene). Names were converted to human gene symbols, whatever the organism studied; row order is not kept.

Column: pcbi.1000692.s002.xls-Assigned_transporter_for_Recon1-Enzyme_Transporter
Caption: reactions explicitly modeling transport processes for the metabolites measured in this experiment (see Methods, **Table S2**)  Manually curated transport reactions used in addition to Recon 1 reactions to derive Metabolite Reaction networks. The first tab corresponds to 190 reactions already described in Recon 1 - a column was added that makes explicit the mapping to a single solute transporter. The second tab corresponds to 737 additional transport reactions identified by manual literature curation - these have also each been mapped to a single transporter.(0.22 MB XLS)  Click here for additional data file
Genes (61): ABCB11 SLC10A1 SLC10A6 SLC13A1 SLC13A2 SLC13A3 SLC13A4 SLC13A5 SLC16A1 SLC16A10 SLC19A1 SLC19A2 SLC1A1 SLC1A4 SLC1A5 SLC22A2 SLC22A4 SLC22A5 SLC23A1 SLC26A1 SLC28A1 SLC28A2 SLC28A3 SLC29A1 SLC29A2 SLC2A1 SLC2A13 SLC2A2 SLC2A3 SLC38A2 SLC38A4 SLC43A1 SLC5A1 SLC5A11 SLC5A2 SLC5A3 SLC5A5 SLC5A6 SLC5A7 SLC5A9 SLC6A1 SLC6A12 SLC6A14 SLC6A2 SLC6A3 SLC6A4 SLC6A5 SLC6A6 SLC6A7 SLC6A8 SLC6A9 SLC7A1 SLC7A10 SLC7A11 SLC9A1 SLCO1A2 SLCO1B1 SLCO1B3 SLCO1C1 SLCO2A1 SLCO2B1

Column: pcbi.1000692.s002.xls-Additional_Curated_Reactions-Enzyme_Transporter
Genes (76): SLC10A1 SLC10A2 SLC10A6 SLC13A3 SLC13A5 SLC15A1 SLC15A2 SLC15A3 SLC15A4 SLC16A10 SLC16A3 SLC16A7 SLC16A8 SLC19A1 SLC1A2 SLC1A3 SLC1A4 SLC1A5 SLC1A6 SLC1A7 SLC22A1 SLC22A11 SLC22A12 SLC22A2 SLC22A3 SLC22A5 SLC22A6 SLC22A7 SLC22A8 SLC23A2 SLC28A2 SLC28A3 SLC29A1 SLC29A2 SLC2A1 SLC2A2 SLC2A3 SLC2A4 SLC36A1 SLC36A2 SLC37A1 SLC37A4 SLC38A1 SLC38A2 SLC38A3 SLC38A4 SLC38A5 SLC43A2 SLC5A3 SLC6A11 SLC6A12 SLC6A13 SLC6A14 SLC6A15 SLC6A18 SLC6A19 SLC6A2 SLC6A20 SLC7A10 SLC7A11 SLC7A13 SLC7A2 SLC7A3 SLC7A5 SLC7A6 SLC7A7 SLC7A8 SLC7A9 SLCO1A2 SLCO1B1 SLCO1B3 SLCO1C1 SLCO2A1 SLCO2B1 SLCO3A1 SLCO4A1
